Source: Rummagene, which extracts columns of genes from supplementary tables. Genes are given as human symbols even where the study used another organism, and not in the table's order.

Genes (36): ADSL, AGMO, ASTN2, AUTS2, CACNA1C, CDH10, CDH13, CDH18, CNTN4, CNTNAP2, CTNND2, DISC1, DPP6, DUOXA1, FHIT, GABRA4, GABRB1, GABRG1, GALNT13, GPHRA, GRM8, KCNMA1, KLHL3, MACROD2, NF1, NRXN1, NSD1, OXTR, PAK5, PDE9A, PRKN, RB1CC1, RBFOX1, SEMA5A, TBX1, WDR4
Column: v1.xml-Table_2-Gene_Regiona

Genes (25): AGBL4, ARL8B, ASTN2, BHLHE40, CNTNAP2, COL5A1, DAP, DNAJC15, EPSTI1, FHIT, HGSNAT, KCNIP4, MYO10, P3H2, PCDHB12, PCDHB13, PIWIL1, PIWIL3, POTEA, PPP1R3B, PPP2R2B, PTPRN2, RIMBP2, SGCZ, TEK
Column: v1.xml-Table_3-Gene

Paper: PMC3282144
